Paper: PMC8493862
Source: Rummagene, which extracts columns of genes from supplementary tables. Genes are given as human symbols even where the study used another organism, and not in the table's order.

Column: JEM_20210408_TableS1.docx-0-Human_ensembl_gene_idc; JEM_20210408_TableS1.docx-0-Human_symbold
Caption: orthologs in DAA-cured subjects were characterized by H3K27ac modifications (Log2[FC]>0; Fig. 5 E and **Table S1**)  shows a comparison of H3K27ac changes observed in HCV-infected or DAA-cured patients with changes of mRNA levels between RFP-positive and RFP-negative hepatocytes of mice neonatally infected with artLCMVCre  Click here for additional data file
Genes (140): ABCC1 ABCG2 ACKR5 ADAMTS10 ADAMTS9 AFAP1 ANKRD44 ANXA3 APAF1 ARHGAP31 ARHGEF25 ARL4C ARMCX6 ATP1B3 B3GNT3 BACE2 BATF3 CCL2 CD36 CD63 CDR2L CHST15 CLSTN1 CNN2 CNTLN COL16A1 COL1A2 COL5A2 CUEDC1 DAGLA DBN1 DCDC2 DYSF EEIG2 EFEMP2 ELMO1 EMILIN1 EMILIN2 ETS1 EVA1B EZR FAM167A FBLIM1 FES FHL1 FLRT2 GABBR1 GDPD1 GLIS2 GLS GRAMD1B HDGFL3 HK1 HMOX1 HOMER3 ID4 IFI16 IFT57 IGF1R IL34 IMPDH1 JAM3 KIF3C KIRREL1 KLF4 LDB2 LGALS3 LRRC8B LTBP4 MAML2 MAP3K8 MAPT MCAM MCM5 METRNL MICB MYLIP MYOF NBEA NCK2 NHERF2 NRARP NTM NXPE3 P3H3 PACS1 PAM PAPLN PDE5A PDP1 PEA15 PHACTR2 PHLDA3 PHLDB1 PIP4K2A PKM PLAGL1 PLD4 PMAIP1 PMEPA1 PRICKLE1 PRKCH PROCR PTPN14 RAB8B RALGDS RAP1GAP2 RGS2 RNF157 S100A11 SCN1B SELENOM SEMA6B SFXN3 SLC25A36 SLC38A1 SLC7A7 SLFN12 SNN SOD3 SOX4 SPARCL1 SRGN ST3GAL6 STX11 TAGLN2 TAMALIN TIMP2 TNFRSF11B TP53I11 TPM4 TPX2 TTC28 TULP3 TYROBP VIM VSIG2 WNT4 ZDHHC1 ZFTA
